Paper: PMC7069622
Source: Rummagene, which extracts columns of genes from supplementary tables. Genes are given as human symbols even where the study used another organism, and not in the table's order.

Column: pone.0230307.s007.docx-0-Panel_1_1
Caption: **S1 Table**  FACS panel composition.(DOCX)  Click here for additional data file
Genes (16): KLRB1 CD14 CD4 CCR4 PTPRC CXCR3 NCAM1 CD8A CD19 CCR6 KLRK1 IL7R B3GAT1 CD38 CCR7 ENTPD1
